Paper: PMC11368688 (part 3 of 34)
Source: Rummagene, which extracts columns of genes from supplementary tables. Genes are given as human symbols even where the study used another organism, and not in the table's order.

Column: mmc3.xlsx-RPE_biological_process-Unnamed_218
Genes (119): AARS2 ALDH1A3 ANK2 ANXA1 ANXA2 ANXA3 ARL3 ATP1B1 ATP2B1 BSG CA2 CAB39 CAD CDC50A CFL1 CNN2 CPSF2 CTNND2 DAG1 DBN1 DCTN2 DDR2 DDX39B DDX3X DPYSL2 EMILIN1 ERMN FDXR FLRT3 FOLR1 FOXK1 FXR1 GLDC GPD1L GPX4 GSK3A H1-0 HDGF HECW1 HIP1 HNRNPA3 HNRNPD HNRNPM HSP90AA1 HVCN1 IGF2R ILK INSR IWS1 JAM2 KDM1A KRAS KRT1 KRT5 LAMA2 LRPAP1 LTA4H MAP2K4 ME3 MYH11 NAGK NCCRP1 NOG NPC1 NPM1 NUP214 NUP54 NUP98 OSTF1 PAK2 PALM PDCD4 PDHX PDLIM7 PFKL PFN2 PGRMC1 PKM PLPP3 PPA1 PPP1R9A PPP2CB PRDX6 PRKCD PRKDC PRPF19 PSMD5 PTN PTPRD PTPRK PYGB RAB11FIP1 RAB5A RPL26 S100A10 SART3 SDCBP SEMA3B SEMA4B SERPINA1 SF3A2 SHANK2 SHMT1 SNRPB2 SRC TARDBP TBL1XR1 THBS1 THOC1 TOLLIP TPR TPRN TUBB UBAC2 UBE2Z UBR5 UNC13D XRCC5 XRN2

Column: mmc3.xlsx-RPE_biological_process-Unnamed_219
Genes (120): AARS1 ACTA2 ADAM10 ADAR ADNP ADSS1 AGA ATIC ATP13A1 ATP5PB ATP6AP1 ATP6V1A ATP6V1H BIN1 BST2 C2CD5 CAMSAP3 CCN2 CEBPB CEND1 CKAP5 CLIC4 CLU COL18A1 CREB1 CRKL CTSH CTSZ DBN1 DDB1 DDR2 DDX17 DDX39B DHX15 DNAJC3 DPYSL2 EFEMP1 EGFR ERLIN1 ETFB GAPDH GBA2 GLO1 GNPDA2 GPS1 GSK3A GSTM3 GYG1 HDAC2 HNRNPU HVCN1 IGF2R IMPDH2 KHDRBS1 KRT6B LTA4H MACROH2A1 MAOB MAP1B MBD3 MOSPD2 MTHFD1L MYBBP1A NDUFS6 NIBAN1 NPEPPS NUDT21 PAF1 PARK7 PGM5 PLD1 PLXNB2 PPP1R9A PREB PRELP PRKDC PRNP PSMC5 PSMF1 PTGR2 PTK2B PTP4A3 RAB18 RALY RBP1 RTN4 S100A11 SCAI SCARB2 SCRIB SDCBP SDHA SLC25A4 SLC3A2 SLC7A5 SNRPA SORBS3 SPINT1 SRCIN1 STMN1 SUN1 SYNE2 TALDO1 TCIRG1 TFIP11 TGFB1I1 TMX1 TOP1 TRIM28 TTR TUBB TUBB4B UBAC2 UROD VCL WASL WDR33 XRCC5 XRCC6 YBX3

Column: mmc3.xlsx-RPE_biological_process-Unnamed_220
Genes (120): AARS1 ANXA2 ANXA6 APRT ARL3 ASPH ATP6V1H BAIAP2 BAX C1orf35 C2CD5 CAV1 CCN2 CISD2 CMAS CNN1 CPNE1 CRYAB CSPG4 CTNNB1 CUL1 DAAM2 DAD1 DDX17 DDX39B DHCR24 DYNC1LI2 EGFR EPHB3 F11R FKBP1A FKBP7 FLNA FUS GAPDH GBA2 GDA GJA1 GMFB GSTO1 GYG1 HNRNPA2B1 HNRNPL HPRT1 HSP90AA1 HVCN1 IGF2R IGFBP5 IL33 ILK IMPDH2 INSR LAMB1 LAMB2 LANCL1 LGALS3 MAOB MAPK1 MDK MSN MTOR NME1 NME1-NME2 NUDT5 NUMB OSTF1 PADI2 PARK7 PDCD6IP PDGFRB PDS5B PFN1 PGM2 PGRMC1 PIK3C2A PIP4K2C PLXNB2 PPL PPP1R9B PRDX6 PRKDC PSMD3 PTK7 RAB5B RALA RCC1L RDH10 RFC4 RPS16 SERPINB4 SLC16A3 SLC4A4 SMU1 SNAP29 SNRNP200 SNRPC SRC SRRM2 SRSF7 SSRP1 STBD1 STMN1 SUN1 TARDBP TGFB1I1 THBS1 THY1 TIMP3 TIPRL TPM1 TTC7B UBR5 UQCRQ VDAC1 WDR33 WDR5 XRCC6 YARS1 YKT6 YWHAG

Column: mmc3.xlsx-RPE_biological_process-Unnamed_221
Genes (121): AARS2 ACTN4 ADAM10 ADAR ADSS1 AGRN ALDOC ANXA1 APP ATP6V0A1 ATP8A1 BGN CAB39 CAMK2D CAMSAP3 CAPN2 CAT CAV1 CDC50A CHADL CLIC4 CMAS CPSF2 CREB1 CRMP1 CTNNB1 CTNNBL1 CTSH CYRIB DAG1 DBNL DNM1L DSC1 DVL3 DYNLRB1 EGFR EIF4H ELAVL1 ELOB EPS15 ERLIN2 F11R FARSB FBN2 FECH FN1 GALK1 GOLGA2 GOT1 GPAA1 GSK3A GSTM2 H1-0 HARS2 HMGA1 HSD17B4 HVCN1 IL33 JAM3 KDM1A LMAN1 LTBP1 MAGT1 MARK2 MIF MTOR MYO1C NDUFA9 NME1 NUP133 NUP210 NUP62 OSTF1 P2RX4 PAFAH1B1 PAK2 PARK7 PCBP1 PCNA PDGFRB PLD1 PLP1 PLXNA1 POLR2G POR PPT1 PTN PTP4A3 PTPRF PTPRK RAB38 RAB5B RABL3 RAP2B RBM15 RBM39 RHOF RPL37A RPTOR RTN4 SART3 SEMA4B SIN3A SLC12A2 SMPDL3B SMU1 SRRM1 SRRT TARDBP TCP1 TMEM106B TNFRSF14 TPM1 TRIOBP TUBB4B UQCRQ USP9X VAMP3 WASL XRCC6 ZNF207

Column: mmc3.xlsx-RPE_biological_process-Unnamed_222
Genes (121): ACADS AGK AKR1B1 ANXA2 AP2A2 ASPH ATP1A3 ATP2B1 ATP6V1B2 ATP8A1 BAIAP2 BDH1 BSG C3 CAB39 CCT8 CD151 CD9 CDC50A COL5A1 CRK DAB2IP DBNL DHX9 EEF2 ELN EMILIN1 EPB41L2 FHL2 FOXK1 FRZB FUS GBP1 GNAS GPX1 HARS2 HDAC2 HDHD5 HK1 HMGCL HSD17B12 HSP90AA1 HSPA2 IGF1R IGF2R ILF2 ILK IQGAP1 IQGAP2 KHSRP KRT19 LYZ MAGT1 MANBA MAP4 MAPK1 MAPK3 MAPRE3 MFN2 MTHFD1L MYO1D MYO7A MYOF NAMPT NSFL1C NUDT21 NUP62 P2RX4 PADI2 PCBP1 PDK2 PDLIM4 PKM PKP2 PLCD1 POR PPM1B PRDX6 PRMT5 PRPF19 PRPF40A PSME2 PTGIS PTK2B PTK7 PTPRA PTPRK RAB10 RAB38 RAB5B RAP1GDS1 RAP2A RBM10 RBM25 RBP1 RER1 RHOBTB3 RPA1 RPL21 RPS16 RPTOR S100A9 SCRIB SHMT1 SLC27A2 SNU13 SPINT1 SRR TAPT1 TFRC TGFB1I1 THOC2 TNFRSF14 TOP2B TRIOBP TUBB4B TUBB6 UFL1 VPS13C YKT6 YWHAQ

Column: mmc3.xlsx-RPE_biological_process-Unnamed_223
Genes (119): ACTA2 ADSS1 AFDN ALDOC ANXA1 ANXA2 ANXA3 ATAD1 ATP2B2 C3 CAPN1 CD47 CD9 CDC5L CFL1 CRKL CSNK1G2 CTSC CTSV CTSZ CYP1B1 DCPS ENO2 FADS3 FAF2 FDPS FIP1L1 FKBP1A FKBP9 FLNA FXR1 GBP1 GPC1 GPX1 GTF3C3 HNRNPD HVCN1 IGFBP5 ILF2 IMPDH2 IPO5 ISYNA1 ITGA6 KDM1A KIRREL1 KRT77 LAMA2 MACROH2A1 MAGT1 MAP1B MAP2K4 MFN2 MOSPD2 MSN MTA1 MTAP NDUFC2 NDUFV1 NEXN NPC1 NRF1 NUDC PAFAH1B1 PALLD PARP1 PIP PKM PLD1 PLXND1 POLR2G PPP1R9A PPP1R9B PPP2R1A PPP5C PPT1 PRDX6 PRKCD PSMA7 PTGIS PTK2B PTN PTPRA PYGL RAB35 RAD23B RALY RBP1 RPL13 RPL30 RRBP1 S100A9 SDCBP SERPINB9 SERPINF1 SF3B1 SF3B3 SH3GLB1 SIN3A SNRPA1 SPTBN2 SRP14 SSB SYMPK SYNGR3 TAPT1 TFIP11 THBS1 TMEM38A TUBA1A UFL1 UQCRC2 USP9X VPS26B VPS4A XRCC6 YWHAB YWHAQ ZDHHC5 ZMYND8

Column: mmc3.xlsx-RPE_biological_process-Unnamed_224
Genes (120): ABCC1 ACAD8 ACOT7 ACSL4 ADAM10 ALG12 ANXA2 ANXA7 AP2A2 APPL1 ARID1A ASS1 ATIC ATP6V1D BAG2 BASP1 BAX C3 CAMK2B CAT CD47 CDC50A CDC5L CKAP5 CLTC CNN3 COTL1 CRYAB CTNNB1 DBNL DHX15 DKC1 DNM1L ELAVL1 EMILIN1 FECH FLNA G6PD GFRA2 GLDC GPC1 GPX1 GSTM3 HCFC1 HINT1 HSPB1 HSPB8 IGF2R IL33 ILF2 INSR IQGAP1 JAM2 KRAS LAMB2 LGALS3 LPCAT1 LTA4H MANBA MDH1 MYLK MYO1C MYO7A NAE1 NCCRP1 NDUFB10 NDUFS3 NME1 NRP2 NUDT4 NUP153 OXCT1 PAF1 PARP1 PARVA PDCD6IP PEPD PFN2 PICALM PLAA PLD1 PLP1 PLXNA1 PLXNB2 PLXND1 PPIH PPP1CA PRKDC PRPF31 PSMB6 QKI RAB5B RFC2 RFC5 RHBDD1 RNH1 RPL31 S100A7 SERPINH1 SHMT2 SIN3A SNRPB2 SNU13 SPINT1 STIP1 SYMPK TCIRG1 TGFB2 THOC1 THRAP3 TOP2B TUBA4A TUBB3 UROD VPS13C WARS1 WDFY2 WDR1 XRCC5 YWHAE

Column: mmc3.xlsx-RPE_biological_process-Unnamed_225
Genes (125): AARS2 ACAT2 ADNP ADPRS AGL ANXA2 AP1G1 AP2M1 ATIC ATP1B2 ATP8A1 BAG2 BAIAP2 BANF1 BCAT1 CD47 CDC50A CNN2 CNN3 COX5B COXFA4L2 CPNE1 CTSC CUL3 CXADR DAB2IP DAG1 DEK DHX9 DYNLL1 EIF4A2 EIF4G2 EIF4H FAF2 FASN FECH FHL2 FIP1L1 FN3KRP FXR1 GBA2 GJA1 GNAI1 GNAS GPD1L HDAC2 HSP90AA1 HSP90AB1 HVCN1 IDH1 INPP5K IPO5 JUP LLGL1 LONP1 LYZ MAGI2 MAGT1 MAP2K4 MOSPD2 MYH10 MYO1C NCSTN NDUFV2 NME1 NME1-NME2 NRP2 NUDT4 NUP37 P2RX4 PARK7 PFKL PKM PLPP3 PLXNA1 PLXNB2 PLXNB3 PPIB PRPF40A PRPF8 PRPH PSMD5 PTGES3 PTK2B PTPN11 PYGB PYGM RAB5A RAD23B RALY RAMAC RAP2A RDH10 RHOF RIDA RNH1 RRAS RTN4 S100A13 S100A7 S100A9 SEMA4B SERPINB4 SERPINF1 SF3A2 SH3GLB1 SIRPA SLC30A1 SMC1A SMPD4 SNAP23 SORBS3 STMN1 STXBP1 SYNGR1 TFIP11 TFRC TRA2B TRIM28 TWF2 UGP2 UNC13D XRCC6 YWHAE ZCCHC8

Column: mmc3.xlsx-RPE_biological_process-Unnamed_226
Genes (118): ABCA2 ACSL4 ACTL6A AGA AKAP8L ALDOA AP2A2 APP ASS1 ATP6AP2 BAX C3 CAMK2A CAMK2B CAPN2 CAV1 CCAR1 CCNA2 CD9 CFL1 COL18A1 CTNNB1 CTSV CTSZ CYC1 DBNL DDX39B DHCR24 DNASE1L1 DSG2 DYNC1LI2 EDC4 ELAVL1 FAF2 FASTKD4 FOLR1 G6PD GALNT1 GMFB GNAS GSK3A GSTM2 H1-10 HNRNPA1 HNRNPU HSP90AA1 HVCN1 IGF2R IK IL33 ILF2 IWS1 JAM2 KRT1 LPCAT1 LTA4H LTBP2 MAP4 MBD3 MIF MRPS9 MTOR NASP NDUFB4 NOG NUCKS1 NUDT21 NUDT4 NUP93 OTUB1 PDHB PEF1 PFKL PIK3C2A PIN1 PLPP3 PMVK PRKCD PSMA7 PSMF1 PTN RAB5B RAC3 RBM4 RDH10 RPA1 RPL27 S100A11 S100A13 S100A7 S100A9 SBDS SDCBP SERPINH1 SLC25A10 SLC27A2 SNX12 SPTBN2 SRC STMN1 STRA6 TACC1 TFRC TGFB2 THOC2 TOP2B TPD52L1 TPRN TTR TUBB3 TWF1 U2AF2 UBE2V2 UBE2Z UGP2 VAPB VASP ZYX

Column: mmc3.xlsx-RPE_biological_process-Unnamed_227
Genes (119): ABCB7 ACADS ACOT9 ACSL4 AFDN AHCY ALCAM ANXA2 AP2A1 AP2B1 APP ARID1B ATP1B1 ATP6V1G1 ATP8A1 BST2 C1orf35 C3 CCT8 CD47 CDC50A CDK5RAP3 COL5A1 COTL1 DAAM2 DAB2IP DAG1 DDX5 DNASE1L1 DNM1L DSTN ECHS1 EGFR ERG28 FLG FLNB FOLR1 FRZB GAP43 GMPPB GNAI1 GPRC5B GPX1 GSTM2 H1-5 HK1 HNRNPM HSP90AB1 HSPB1 HYDIN IDUA IGF2BP3 IGF2R ILK IWS1 JUP LLGL1 MACF1 MAPK1 MBD3 MFRP MSN MT-ND4 MTOR NOG NPC1 NUDT4 NUP88 P4HA2 PDGFRB PGAM1 PLOD1 PLPP3 POGLUT1 PPP1R9B PRDX6 PRPF40A PSMB6 PSMD3 PSMF1 PTK7 PTPN11 PTPRK PTPRM RANBP2 RBM17 REEP3 RHOF RPL18 RPL4 RPS16 S100A7 S100A9 SART1 SCRIB SEH1L SHMT1 SLC37A4 SLC4A2 SMC1A SNRPD2 SRP14 SRSF1 STBD1 STXBP1 SUN1 TGFB1I1 THBS1 TIMP3 TMEM106B TMOD1 TOP1 TRAM1 TUBB UBR5 UGP2 VASP WDR5 XRCC6

Column: mmc3.xlsx-RPE_biological_process-Unnamed_228
Genes (122): ABCA2 ACADS ACSL4 ACTL6A ACTN4 ADSS2 AKR1B1 ARL2 ASH2L ATP1B2 ATP6V0A1 BCAT1 CACNA2D1 CAND1 CAT CAV1 CCAR2 CCNA2 CCT3 CD9 CNP CRK CRMP1 CRYAB CTBP2 CYP27A1 DAG1 DDX17 DDX3X DNASE1L1 DSTN EFTUD2 EGFR EPHB3 FBN1 FHL1 FLNB GLRX3 GYG1 HNRNPD HSD17B2 HSP90AB1 IGF1R ILK INPP5A IQGAP1 IQGAP2 JUP KDM1A KIRREL1 KPNB1 LGALS3 LONP1 LPCAT1 LTBP2 MAD2L1 MAGI2 MAGT1 MDK MSN MTHFD1L MTOR NDUFA12 NOS1AP NR2C2 NRP2 NUP133 NUP62 NUTF2 PALLD PDHA1 PGAM1 PGM1 PGRMC1 PKM PLAA PLCD1 PLD1 PLXNA1 PLXNB2 PLXNB3 PPP2R1A PRDX1 PRPF19 PSPC1 PTGIS PTK7 PTN RAB5B RBM39 RBM4 RIDA ROMO1 RPA1 RPL26 RPL6 S100A13 S100A6 S100A9 SDCBP SET SHANK2 SLC25A12 SLC2A1 SRSF3 SSRP1 STT3B STXBP1 SUPT16H THBS1 TIAL1 TMED2 TSPAN3 TTR TWF1 UBA1 UGGT1 VAMP3 VASP WBP11 XRCC6 YWHAG

Column: mmc3.xlsx-RPE_biological_process-Unnamed_229
Genes (123): ABCD3 AFDN ANGPTL4 ANXA5 APEH APEX1 ARL2 ARPP19 ATOX1 ATP6V1H BAX C3 CAMK2D CARS1 CD151 CD46 CDC50A CNTN1 COL4A1 COL5A1 COX5B CPSF7 CRKL CTNNB1 CTNNBL1 CTNND2 CTR9 CTSH CYP27A1 DAG1 DCTN2 DDX23 DLD DNASE1L1 EPHB2 EXOSC2 FBN1 FDFT1 FUS GANAB GNAO1 GSK3A HNRNPC HSP90AB1 HSPA2 IDH1 ILF2 IQGAP1 JUP KDM1A KRT19 LGALS3 LZTFL1 MACF1 MAN2A1 MAOA MAPK3 MARK2 MLYCD MTOR NDUFB1 NDUFS6 NPC1 NUP210 OSTF1 P3H3 PADI2 PAFAH1B1 PALLD PARP1 PARVA PCYOX1L PDGFRB PDXK PEPD PFAS PFKL PGAM1 PGM1 PHGDH PIN1 PLD1 PLXNB3 PPM1A PPP1CA PPP2R1A PPP3CB PTGIS PTK2B PTK7 PTMA RAB10 RAB5B RBM17 RPL27 S100A7 S100A9 SERINC1 SERPINF1 SLC25A4 SLK SNX4 SPON2 SRC SSRP1 STBD1 STIM1 STRAP TAGLN3 TBL1XR1 TGFB1I1 TGFB2 THOC1 TPD52L1 TRA2B TRIOBP UBE2K UBE2Z UCHL1 UQCRC1 VPS13C WDR1 YWHAB

Column: mmc3.xlsx-RPE_biological_process-Unnamed_230
Genes (114): AARS1 AARS2 ABCE1 ACADM ADH5 ALDH1L2 ALDOC ANXA1 ANXA3 APP ARHGDIA ARPP19 CAMK2A CAMK2B CAT CD47 CELSR2 CNN2 CNTN1 CPSF7 CRB2 CSTB CSTF3 CTNNB1 CUL1 DCTN1 DDR2 DHCR24 DLD DPP7 DPYSL2 DSC1 EFTUD2 EGFR ELOB EPB41 EPN1 FARSB FBN2 FKBP4 FLG FN1 GFRA2 HEPH HLA-C HNRNPU HSP90AA1 HSP90AB1 IGFBP5 IK IPO5 KRAS KRT19 LSM4 LTBP3 MAGT1 MAP1B MAPK3 MCCC2 MDK MTHFD1L MTOR NCCRP1 NDUFC2 NOG NPM1 NUMB NUP153 P2RX4 PAK2 PEPD PGAM1 PGM1 PLAA PLP1 PLXNA1 PRKCD PRPF40A PSMA6 PSME2 PTK2B PTN RAB2A RBM25 RPL26 RPL37A RTN4 S100A11 S100A9 SEC22B SERPINF1 SET SHMT2 SIN3A SNRPA1 SPTBN2 SRC STRA6 STXBP1 SUMF2 SUN1 SYNGR3 TAP2 TGFB2 THRAP3 TKT TUBB4B USP39 VCL WASL WDR1 WNT2B YWHAH YWHAZ

Column: mmc3.xlsx-RPE_biological_process-Unnamed_231
Genes (118): AARS1 AARS2 AASS AGA AGPAT2 AK5 ANGPTL4 ANP32E ANXA1 APRT ATP1B2 BAX BDH2 BSG BUB3 C1orf35 C3 CAB39 CAPZA1 CCT2 CD47 CFL1 CHERP CPSF2 CRB2 CRKL CSE1L CSPG4 DAB2IP DCPS DDT DDX17 DHRS3 DLG3 DNAJC3 DNASE1L1 DNM1L DPP7 DSG2 EML2 EPHB3 F11R GBA2 GHITM GSTP1 HNRNPA2B1 HNRNPD HNRNPF HSP90AB1 ILF2 ILK INSR ITGA6 JUP LAMC1 LGALS3 LMAN1 LONP2 LPCAT1 MANBA MAPK1 MARK2 MCCC2 MLYCD MTOR NCCRP1 NDUFB7 NDUFB9 NDUFS1 NUCKS1 NUP62 OTUB1 PAFAH1B1 PAFAH1B2 PALM PARK7 PARP1 PDGFRB PFKM PGM1 PLPP3 PLXNB2 PPM1A PPM1B PPP2CB PPP3CB PRDX6 PSMF1 PTGES3 PTK2B PTPRK PTPRM RANBP2 RAP2A RBBP5 RHOB S100A13 SCD5 SF3B1 SHMT2 SMARCA1 SPTBN2 SRC STRAP SV2A TBCD TCIRG1 TFIP11 TLN1 TMEM106B TPR TUBA4A VAMP3 VEZF1 VPS13C WDR1 WFS1 YWHAB

Column: mmc3.xlsx-RPE_biological_process-Unnamed_232
Genes (119): ACSS1 ADSS2 AGL AGPAT2 AGRN ANXA6 ATP6V0A1 ATP6V1G1 ATXN10 BSG BST2 C3 CAMK2A CAMK2B CAND1 CAPG CBX3 CD47 CDK5RAP3 CLIC1 CLTC CRB2 CTSC CXADR CYP1B1 DAB2IP DAG1 DAGLB DCAF1 DDX46 DHX15 DHX9 DNASE1L1 DPM1 DPP7 EGFR G6PD GFUS GPX4 GSTO1 GTF3C1 HACD3 HIP1 HNRNPH1 HNRNPL HNRNPR HSD17B4 HSP90AA1 HSP90AB1 IDUA IK ILK IQGAP2 ITGA6 KDM1A KHDRBS1 KRT8 LAMB2 LMAN1 LYZ MAPK3 MBD3 MCCC2 MDK MPST MTDH MYH9 NAT10 NDUFB4 NDUFC2 NIBAN1 NUDT21 NUP205 NUP37 NUP62 NUP98 OLA1 PACSIN1 PAK2 PARP1 PCNA PDGFRB PGAM1 PIK3C2A PLAA PLCD1 PLD1 PLXNB3 PPP1R9B PPP5C PRDX2 PRELP PSMD3 PTK2B S100A7 SCRIB SDCBP SHANK2 SLC25A23 SNAP23 SNRNP40 SPCS2 SPINT1 SRM SULF1 SURF4 SYNGR3 TAGLN2 TECR TGFB2 THOC1 THOC2 TMEM109 TPR TWF1 TWF2 YARS1 YWHAZ ZDHHC5

Column: mmc3.xlsx-RPE_biological_process-Unnamed_233
Genes (119): AGPAT2 AGRN AK5 ANXA2 AP2B1 APP ATP1A3 ATP1B1 ATP1B2 ATP6AP1 ATP6V0A1 BAIAP2 BAX BIN1 CACYBP CAD CAVIN1 CD151 CDC42EP4 COLGALT1 CREB1 CST3 CTBS CTNNB1 CYC1 DCLK2 DDB1 DHX9 DLG3 DPP7 DSP EPB41L2 EPHB2 FABP5 FARP1 FASTKD4 FHL2 FKBP4 FN1 FOLR1 GAPDH GCN1 GPM6A GSTP1 HDAC2 HK1 HNRNPF HNRNPH3 HNRNPR HSD17B14 HSPB8 IDUA ILK INPP5K LAMB1 LIPG LMOD1 LOXL1 LTA4H MACROH2A1 MBP MLYCD MOG MTAP MYO1C NCSTN NDUFC2 NEXN NME1 NONO NUMB NUP205 NUP88 PAFAH1B1 PARP1 PDLIM5 PGM1 PLAA PLXNB3 PRELP PRPF3 PSMD5 PTBP1 PYGL RAC3 RFC2 RHOBTB3 RIDA RRAS RTN4 S100A13 S100A7 S100A9 SCPEP1 SDCBP SEMA3B SEMA4B SERPINB4 SERPINF1 SGTA SLK SMARCA4 SPTAN1 SRP54 SUDS3 SURF4 THBS1 TIMP3 TIPRL TPM1 TRA2B TRIM28 TRIOBP TUBA4A TUBB4A TWF1 USP14 YWHAE ZFYVE16

Column: mmc3.xlsx-RPE_biological_process-Unnamed_234
Genes (114): ABCA2 ABR ACTN4 ADAM10 ADAR AGL AGPAT2 ALDH1A1 ANXA1 ANXA2 APEH CACYBP CAMSAP3 CAV1 CCAR1 CCN2 CCT8 CD151 CDC37 CDC50A CFL1 CLIC1 CREB1 CST3 CSTF3 CUL3 CYP27A1 DCTD DDX46 DHRS3 DLD DNAJC3 DNASE1L1 FLG FLNA FUBP3 GAPDH GDI1 GNAO1 GPC1 GPD1L GPI GSTP1 GTF2I HACD3 HDGF HSP90AB1 HVCN1 ITGA3 JAM2 KPNB1 KRT1 KRT6A LPCAT1 MATN2 MDK MLYCD MTHFD1 MYH14 NAT10 NDUFA7 NDUFB7 NMNAT1 NUMB PAFAH1B3 PARVA PC PDCD4 PDLIM7 PFKM PFKP PIN1 PIP4K2C PLAA PLRG1 PPP1R10 PPP1R9B PRKCB PRNP PSMA7 PTK2B PTN PTPRD RAB10 RAB14 RAP1GDS1 RHOF RIDA RPL26 S100A7 S100A9 SF3B2 SFPQ SHANK2 SLC16A3 SLC30A7 SNAP23 SPTAN1 SRSF1 STXBP1 SURF4 TFRC THBS1 THY1 TOP2B TPR TUBB TYR U2SURP UBE2K UBE2Z USP9X WASL WDR24

Column: mmc3.xlsx-RPE_biological_process-Unnamed_235
Genes (117): ACTL6A ADAR AK5 AKAP12 ALDH1L2 ANXA2 ANXA3 AP2B1 APEX1 APP ATP8A1 BST2 CAD CAMK2A CCN2 CD151 CDC50A CEBPB CLSTN1 CNTN1 CNTNAP1 CRK CTBP1 CXADR CYP1B1 CYP27A1 DAG1 DCLK1 DDT DPP7 EHD1 F11R FABP5 FASTKD5 FLG GBE1 GFPT1 GJA1 GLDC GOT1 GPAA1 GPX1 GSK3A GSTP1 GTF3C3 HNRNPA0 HSP90AA1 IDH1 IGF2R KDM1A KPNB1 KRT1 LIPG MARCKS MARK2 MOG MSN MTOR NANS NCSTN NIBAN2 NIT2 NUP35 NUP54 NUP62 PADI2 PALM PDGFRB PDLIM5 PEBP1 PGAM1 PGM1 PHGDH PLOD3 PLPP3 PLXND1 POLR2G PPP1R9B PRDX1 PREB PRNP PRPF6 PTPN11 PTPRA PTPRM RAB14 RAD23B REEP6 RTCA S100A9 SCRIB SEMA4B SERPINB9 SHMT1 SLC12A2 SLC25A4 SLC27A2 SLC27A6 SMPDL3B SNAP29 SNRPD2 SPTAN1 SRP19 SRR SRSF10 STIM1 STX8 SUPT6H SURF4 TM9SF4 TMOD1 TRA2B TRIM28 UFL1 VCL WTAP YWHAH

Column: mmc3.xlsx-RPE_biological_process-Unnamed_236
Genes (112): AARS1 ABCB6 ACTN4 ADD1 ADK AGK AGPAT2 ALDH1L2 ALYREF ANGPTL4 ANXA1 AP2A1 AP2M1 APP ATP2B1 BST2 CAD CAMK2A COLEC12 CPNE1 CPSF6 CTNNBL1 DAAM2 DAB2IP DNAJC3 DNASE1L1 EXOSC2 F11R FDXR FERMT2 FLNA FLRT3 GJA1 GNAS GPAA1 GSTO1 GTF3C2 H1-0 HACD3 HDAC1 HLA-C HMGA1 HNRNPU HPRT1 HSPG2 IL33 IPO7 IWS1 KDM1A KIF2A KRT8 LGALS3 LYZ MAD2L1 MAN2A1 MAPK1 MAPK3 MIF MMP14 MYH10 NUMB NUP133 PADI2 PDXK PFN2 PGM1 PIAS1 PPIG PPP1R9A PPP1R9B PRDX1 PRKAR2A PRKCB PTK2B PTK7 PTN PTPRK PYGB RAB14 RAB35 RBM15 RBM26 RBM4 RPL13 RPLP2 RPS8 RTN4 SCAI SCARB2 SDCBP SHANK2 SNRNP200 SOD3 SPCS3 SPTAN1 SRP14 SRRT SUPT6H SYNE2 TCIRG1 TECR TFPI2 TGFB2 TIAL1 TTR TUBB4B U2SURP UFL1 WARS1 XRCC6 YWHAG YWHAQ

Column: mmc3.xlsx-RPE_biological_process-Unnamed_237
Genes (118): AARS1 ABCB6 ACOT7 ACTN4 ADAM10 AIFM2 ANXA7 APP ATP1B2 ATP6AP1 BAX CCDC47 CCT2 CCT8 CD9 CLSTN1 COL4A2 CPSF7 CSTB CTBP1 CTSZ DCTD DDT DDX18 DDX41 DHX9 DSP ECI1 EIF4A3 EIF4H EMILIN1 EPB41L3 FAF2 FARP1 FBN2 FDPS FECH FLNA FSCN1 FTL GBP1 GDPD5 GLUL GRPEL1 GSTP1 HACD3 HAGH HLA-C HNRNPA1 HSP90AB1 HSPG2 IGF2BP2 IQGAP1 IQSEC1 ITGA6 ITGA7 KDM1A KRT17 LGALS3 LONP1 MAP2K2 MDK MYBBP1A NCAM1 NCAM2 NCCRP1 NCOR2 NDUFA5 NPM1 NUP43 PACSIN1 PADI2 PALLD PARP1 PDGFRB PGAM1 PLXNB2 POGLUT1 PREB PRMT5 PSMC5 PTPRF QKI RAB14 RAB5B RBM15 RHOF RPA1 RPL30 S100A10 S100A13 SCRIB SEMA3B SERPINB6 SF3A1 SF3B2 SIRPA SLC12A2 SLK SNRPD3 SRC SRSF10 STBD1 STRA6 SURF4 TARDBP TBL1XR1 TCIRG1 TUBB3 TXNL1 TYR UBE2K UBE2L3 UCHL1 WBP11 WDR77 YWHAG ZYX

Column: mmc3.xlsx-RPE_biological_process-Unnamed_238
Genes (115): ACTN4 AGL AKR1B1 ALYREF ARL3 ATP1B1 ATP6AP1 BAG2 CAMK2A CAT CCAR2 CKAP4 CLIC4 CNN3 CREB1 CTNNB1 CXADR DAGLB DBNL DCTD DHCR24 DHX9 DPP7 DSC1 EEF2 EMILIN1 EPHB2 FASN FLNA FLRT3 FTL GALNT1 GBA2 GBP1 GFPT1 GLUL GMFB GNAI1 GPX4 GSTM2 GSTP1 HACD3 HACL2 HLA-C HYOU1 IDH3G ILF2 INPP5K IPO5 IQSEC1 ITGA6 JAM2 KPNB1 KRT18 LGALS3 LLGL1 LTBP2 MAGT1 MAPK1 MAPK3 MDK NCAM1 NCBP1 NDUFA6 NUP35 P2RX4 PADI2 PDLIM5 PDXK PFKL PGM1 PICALM PIK3C2A PLCD1 PLRG1 PPM1G PPP1CA PRDX1 PRDX2 PSME1 RDH10 RFC5 SAR1B SART1 SCPEP1 SEMA3B SERPINB9 SERPINF1 SF3A2 SHANK2 SLC27A2 SLK SNRPD3 SPINT1 SPTAN1 SRC SRCIN1 STRA6 STT3B SUN1 SUPT6H TGFB2 THOC1 TOR1AIP1 TRIOBP TUBB TXNL4A TYR UBE2Z UGDH VPS13C VPS54 WDR1 WFS1 XRCC5

Column: mmc3.xlsx-RPE_biological_process-Unnamed_239
Genes (114): AARS1 ABCA7 ABCD1 ABI2 ACAD9 ACSL4 AGPAT2 AKAP12 APEH APP APRT ATP6V1G1 BCAS2 BRD4 CAB39 CAD CERS1 CFL1 CKAP4 COL11A1 COTL1 CREB1 CRMP1 CTNNB1 CTR9 DAB2IP DCPS DCTN2 DDB1 DDX3X DDX41 DSP ECHDC3 EIF2B1 EIF4A2 ELMO2 EXOSC8 FBLN5 FERMT2 FHL2 FLNA FOLR1 FTL GDI1 GFPT1 GHITM GNAI1 GOT1 GSK3A GSTP1 HDAC2 HLA-C HSD17B12 HSP90AB1 IGF2BP2 ILF2 IQGAP2 KRT2 LGALS3 MAGT1 MAN2A1 MAPK3 MARK2 MDK MLYCD MMP14 MRTO4 MSN MTOR NCSTN NDUFV3 NME1-NME2 NPC1 NSDHL NUP153 OC90 PACSIN1 PADI2 PDGFRB PIP PKM PKP4 PLP1 PLPP3 PRKDC PRMT5 PRPF19 PSMA7 PTGES3 PTK7 PTPRD PTPRF PUF60 RAB14 RAB18 RNMT S100A11 SCPEP1 SEC61A1 SF3B4 SLC25A1 SRCIN1 SRP14 ST13 STRAP SUCLG2 THOC2 TIMP3 TIPRL TPR TRAPPC1 VAC14 VEZF1 XRN2

Column: mmc3.xlsx-RPE_biological_process-Unnamed_240
Genes (106): ABCE1 ADSS2 AGPAT4 AGRN ANK3 ANXA1 APEH APRT ARID1B ATP2B1 ATP2B3 ATP6AP2 ATP6V0A1 BAX BUB3 C1orf35 C3 CCN2 CD47 CD9 CDC5L CELF1 CFL1 CKAP4 CLIC4 CNN2 CNP COTL1 CREB1 CTNNB1 CUL1 DHCR24 DPP7 DSC1 EIF5 EMILIN1 EPB41 EXOSC10 FLRT3 FMNL2 FOLR1 FTL GGCT GNAS GOT1 GPC1 GPS1 HSDL1 IGF1R IMPDH2 IQGAP1 ITGA6 JAM2 KHDRBS1 KIF2A KRT18 LAMB1 MAPK3 MBD3 MLYCD MYO7A NDUFS4 NONO NRP2 PACSIN1 PADI2 PAK2 PDGFRB PDXK PLRG1 PLXNB3 POLR2G POR PPP1R9A PPP1R9B PPP2R1A PRKCB PRKCD PRKDC PRPF31 PTPN11 PTPRM RBM25 RHBDD1 RPL18 RPL4 SDCBP SDHA SEMA3B SEMA4B SERPINF1 SLC27A6 SLC2A1 SMPD4 SPTAN1 SSRP1 SUPT16H SURF4 TBCD TMEM109 UBE2Z UFL1 UQCRC2 YARS1 YWHAE ZMYND8

Column: mmc3.xlsx-RPE_biological_process-Unnamed_241
Genes (111): AGA AGPAT2 AKAP12 ANXA5 AP2A2 APRT ARID1B ARL2 ATP6AP2 CAB39 CAD CD46 CDC5L CDH3 CEBPB CELF1 CGNL1 CKAP4 CLU COL5A1 CPSF2 CRAT CRKL CSPG4 CSTB CSTF2 CTSZ DDX18 DKC1 DLAT DNM1L DSP DVL3 DYNLL1 EGFR EIF4A3 EIF5 EPB41 F11R FTL GALNT2 GBA2 GFUS GOT1 GPC1 GSK3A GUK1 HACD3 HLA-C HNRNPM HNRNPU HSP90AB1 IDH1 INSR IQGAP1 IQGAP2 JUP KPNB1 KRAS KRT18 LAMB2 MAGI2 MAP2K2 MAPK3 MDK MGLL MYH10 NCSTN NDUFB8 NOG NPM1 PARK7 PDGFRB PFKL PLP1 PLXNB2 POR PPT1 PRKCD PSMA7 PSMD3 PTN PTPRD PUF60 RAD23B RPL31 S100A13 SBF1 SCARB2 SEMA3B SERPINA3 SLC27A6 SNAP23 SPTAN1 SRCIN1 SRP54 STIM1 STXBP1 TGFB2 THBS1 TPRN UQCRB VASP WASL WDR1 WDR33 XRCC5 XRN2 YBX3 YWHAZ ZCCHC8

Column: mmc3.xlsx-RPE_biological_process-Unnamed_242
Genes (104): ADAM10 ADSS1 AGL AGRN ANXA3 ANXA7 APP APRT ASS1 ATP2B1 ATP6AP2 ATXN10 BIN1 C4A CACNA2D1 CAPN2 CD47 CD9 CELF1 CHERP CKB CLU CREB1 CRKL CTBS DAB2IP DBNL DCPS DSP EEF2 ELMO2 EMILIN1 ENO2 EPHB3 FABP5 FLNA FOXK1 FTL GDI2 GLUD1 GUK1 HDAC2 HNRNPD HSP90AB1 ITGA6 KIF2A KRT1 KRT6A KRT8 LAMA2 LONP1 LRRN1 MAGI2 MAPK3 MFN2 MTHFD1 MTHFD1L NAXE NPC1 NUCKS1 NUDT21 NUDT5 NUP54 PARP1 PCYOX1L PDK1 PDK2 PICALM PKP4 PLOD3 PLPP6 PPIB PRDX1 PRKCD PRPF19 PSMD3 PTK2B QDPR RAB10 RAB14 RBM4 S100A11 S100A7 S100A9 SDCBP SET SF3A2 SF3A3 SF3B3 SLC16A3 SRC SRP54 SURF4 SYNGR3 TCP1 TIMM44 TJP1 TUBB4B TYR UQCRQ VDAC1 WDR33 YWHAE YWHAZ

Column: mmc3.xlsx-RPE_biological_process-Unnamed_243
Genes (109): ABCA7 AFDN AGRN AKR1B1 ANXA7 ASS1 ATP6AP2 ATP6V0A1 ATP6V1H BAX BSG BST2 C1orf35 CAMK2B CAPZA1 CCT2 CDC73 CFL1 CKAP4 CNTNAP1 CRKL CYP1B1 DDB1 DSP DVL3 EFTUD2 EIF3B EIF4A3 EPB41L3 FN1 FRZB G6PD GBP1 GCN1 GDI2 GJA1 GPI HACL2 HSD17B12 HSP90AA1 HTATSF1 ITGA7 JUP KHSRP KRT18 KRT7 LAMA5 LAMB2 LIN7C MACROH2A1 MAP2K2 MCCC1 MDH1 MDK MGLL MOSPD2 NCSTN NDUFA7 NUP88 PABPN1 PADI2 PAFAH1B1 PARP1 PGK1 PGM2 PIK3C2A PMVK PNPO PPT1 PREB PRKAR2A PRKDC PRNP PSMA7 PTK7 RAB35 RALA RCC1 RHOB RPTOR S100A10 S100A9 SCAF4 SCD5 SDCBP SERPINB9 SIN3A SNRNP40 SPTAN1 SRSF3 SRSF7 STRAP STXBP1 SUPT6H TARDBP TARS1 TBCD TCP1 TGFB2 THBS1 TIPRL TSFM TTC7A TYR UBE2L3 UBR5 YWHAB YWHAH ZCCHC8

Column: mmc3.xlsx-RPE_biological_process-Unnamed_244
Genes (103): AASDHPPT ABHD16A ABI2 ACSS1 ADAM10 ADD1 ADK AGAP3 AKAP8L ALDOC APEH APRT ASPH ATP1B1 ATP1B2 ATP6V1C2 ATP8A1 BAIAP2 BRD4 CAD CAT CDC50A CDK5RAP3 CELF2 CHERP CNN3 CPT1A CST3 CTNNB1 DAG1 DHX9 DIPK2A DNASE1L1 DSP EPHB2 F11R FIP1L1 GDI2 GNAS GSS HACL2 HDAC1 HDAC2 HLA-C HNRNPH1 HNRNPH3 HSP90AA1 IDH1 IGF1R IL33 INPP5A INSR ITGA3 ITGA6 LYZ MAD2L1 MAPK3 MATN2 MAVS ME3 MFRP MOSPD2 MT-ND1 NDUFA7 NDUFC2 NEXN NME1-NME2 NPEPPS P2RX4 PGK1 PKP4 PLXNB2 PMVK POGLUT3 POR PPP1R9B PRKCD PSMC5 PSME1 RAB10 RAB14 RAB5A RABL3 RAVER1 RHOBTB3 RPL26 SARDH SEMA4B SRC SRRM1 SRSF4 STRA6 THBS1 THY1 TOLLIP TOP2B TRAPPC1 TRIM28 UBE2L3 WARS1 WASL YWHAZ ZC3HC1

Column: mmc3.xlsx-RPE_biological_process-Unnamed_245
Genes (109): ABCA7 ABCE1 ACBD5 ACTL6A ADAM10 ADO AFDN ALKBH5 ANXA3 ANXA5 ARID1B ATP5PB ATP6AP2 ATP6V1A ATP8A1 BIN1 C2CD5 CACNA2D1 CAD CAMSAP3 CAPG CAV1 CBX8 CCAR1 CCN2 CLU COX4I1 CPNE1 CPPED1 CRB2 CROCC CSTF1 CSTF3 CTSC DAG1 DCLK1 DCLK2 DCN DLAT EMG1 EXOSC8 FAF2 FTL GAPDH GDI2 GFUS GNAS GPI GSTM2 HLA-A HNRNPC HSP90AB1 HTATSF1 IQGAP1 IQGAP2 ITM2C IWS1 JUP KRT80 L2HGDH LGALS3 LHPP LMAN1 LPCAT1 MAP1B MAVS MBP MOSPD2 MT-ND4 MTOR MYBBP1A NES NME1 NUP93 PADI2 PARVA PCBP1 PDK1 PDLIM3 PDXK PGAM1 PLAA POLR2G PPM1A PPT1 PREB PRPF4 PTPRA RABL3 RAP2A RBM10 RPL27 SCARB2 SDHA SEMA3B SEMA4B SIN3A SRC SRSF3 SRSF4 STRAP SUDS3 SYT17 TCIRG1 TMED10 TMEM175 WTAP YWHAE ZMYND8

Column: mmc3.xlsx-RPE_biological_process-Unnamed_246
Genes (107): ACTN1 ADAR ADSS2 ARHGDIA ATP1A3 ATP6V1G1 ATP8A1 BAX BRD4 CAMK2A CCAR2 CCNA2 CD9 CELF2 CKAP4 CLSTN1 COL11A1 COL1A2 CPNE1 CPPED1 CRB2 CRKL CUL3 CXADR DHCR24 DHX30 DSC1 DSP EEF2 EGFR ERO1A F11R FABP5 GALK1 GOLGA4 GSPT1 GYS1 HLA-C HNRNPC HNRNPR HSP90AA1 ILK IQGAP1 KRAS LAMA2 LTBP2 LYZ MACROH2A1 MBD3 MBOAT7 ME1 MGLL MOSPD2 MTHFD1L MVP NAE1 NAXE NDUFS7 NME1-NME2 NPM1 NUDT4 NUP62 OLA1 PADI2 PAFAH1B1 PARP1 PARP4 PDCD6IP PGM1 PGM2 PGRMC1 PIK3C2A PITPNB PKP2 PLXNB3 PLXND1 PPP2R1A PPT1 PRPF19 PRPF6 PSMA6 PSMB6 PTBP1 PTGIS PTK2B PTPRD QDPR RHBDD1 RPL13 RPL7 RPTOR SDHA SEMA4B SF3B1 SLC12A7 SLC27A2 SMPDL3B SNX4 SOSTDC1 SRSF5 TCERG1 TCIRG1 TUBB4A UBAC2 VPS26B YWHAB ZMYND8

Column: mmc3.xlsx-RPE_biological_process-Unnamed_247
Genes (103): ABCB6 ABCC1 ABCD1 ADD1 AFDN ANGPTL4 ANP32E ANXA1 APP APRT ARHGDIA ASRGL1 ATP5PB ATP6V1H BST2 CAB39 CAMK2A CAST CDC73 CFL2 COL4A1 COTL1 CPNE1 CPPED1 CPSF6 CTBP2 CTBS CTSV CYRIB DHX15 DLG3 EGFR ELAVL1 EPHB2 FAF2 FARSB FBN2 FLRT3 FMNL2 FTL FUBP3 GDI2 GFUS GLUL GPI GSTM3 H6PD HAAO HLA-C HMGCL HNRNPA1 HNRNPC HNRNPD HNRNPU HPRT1 HSP90AB1 IGSF8 IL33 INPP5K JUP KRT14 KRT18 LHPP LIMS1 MAN2A1 MGLL MYL9 NCBP1 NDUFA9 NPC1 NUP214 PARP1 PCSK6 PDLIM7 PGM2 PICALM PIK3C2A PLAA PLXNB2 PPP2R1A PRDM16 PRKCB PRPF8 PTK2B PTPMT1 RAP2B RER1 RPL13 RTN4 SART3 SPR SRC SSR1 TGFB1I1 THOC2 TOP2B TPM1 TRA2A UFL1 UGP2 VDAC1 XRCC5 YWHAE

Column: mmc3.xlsx-RPE_biological_process-Unnamed_248
Genes (104): ACSF2 ACSL4 ACTN1 ACTN4 AIFM2 AKR7A2 ANXA1 AP2A1 ATP6AP2 ATP6V1B2 ATP8A1 C3 CAMK2A CCT2 CCT8 CELSR2 CKAP4 CLIC4 CLU CNN2 CNTN1 CPSF2 CST3 CUL3 DAB2IP DAG1 DDX42 DHX9 DPP7 DYNLL1 EEF2 EIF4A3 EPB41L2 FHL1 FIP1L1 GBA2 GDPD5 GPC1 GSTO1 HCFC1 HDAC2 HECW1 HNRNPK HSPG2 IDH1 IGF1R ILK IWS1 JAM3 KHSRP LAMA2 LAMC1 LSS LTBP2 MAP4 MCCC1 MOSPD2 MRAS NDUFC2 NONO NTM NUP107 NUP43 NUP54 NUP62 P2RX4 PAF1 PARK7 PCNA PFKL PGAM1 PGM2 PGM5 PKM PKP4 PLOD1 PLXNA1 PLXNB2 PPM1B PPP1CA PPP1R9B PRDX2 PRKAR2A PRMT5 PTPMT1 PTPRK RAB14 RANBP2 RHOB RPRD2 SCARB2 SCRIB SET SRSF5 STMN1 SUN1 SUPT6H TIMP3 TOLLIP TRIM28 UBR5 UQCRFS1 VDAC1 XRCC5

Column: mmc3.xlsx-RPE_biological_process-Unnamed_249
Genes (101): AAMDC ADD1 AGPAT2 ALDH1A3 APRT ASH2L ATAD1 ATP2B3 BANF1 BASP1 BCKDHA CACYBP CAMK2A CAMSAP3 CLU COL4A1 COL4A2 COTL1 CPPED1 CPT1A CRK CST3 CTNNB1 DDAH2 DDB1 DHRS3 DHX16 DKC1 DNM1L DSP DYNLL1 DYNLRB1 EGFR EHD1 EPHB2 EXOSC4 FLNA FOLR1 GNPDA2 GPI GSTP1 HDAC1 HDAC2 IGF1R ILK IMPDH2 IQGAP1 ITIH5 JUP KPNB1 LAMA2 LPCAT1 LSM4 MBD3 MCCC1 MYH10 NAMPT NDUFS2 NUDT21 OXCT1 PAWR PDCD4 PGM1 PLOD2 PLXNB3 PPP1R10 PRKAR2A PRMT5 PRPF8 PSIP1 PSMC5 PTGES3 RAB6B RBBP5 RHBDD1 RHOF RPA1 RPL27 RPL6 RPS8 S100A9 SAR1B SARNP SDCBP SERPINA3 SERPINB9 SLC4A4 SRM SRSF9 STBD1 SYNPO TCIRG1 TFRC TGFB1I1 TMOD1 TRIM28 TUBB TXNL4A UBR5 VASP XRCC5

Column: mmc3.xlsx-RPE_biological_process-Unnamed_250
Genes (108): ABCC1 ABR ACOT7 ACSL4 ACTN1 ADAR AGA AGAP3 AGRN ALDH1L1 ANXA1 AP2A2 ATP6AP2 ATP8A1 C2CD5 CAV1 CBX8 CCN2 CD151 CNN2 CNN3 CPT1A CROCC CRYAB CUX1 CXADR CYP2U1 DAB2IP DAG1 DCN DDX3X DDX42 DNM1L DPM1 DYNLL1 EFR3B EIF2B1 ELMO2 EXOSC6 FLNA GAP43 GDI2 GPM6A GPX1 GULP1 HNRNPA1 HPRT1 HSPB8 IFITM3 IQGAP1 ITGB4 KRT16 L2HGDH LGALS3 LONP2 LPCAT1 MATN2 ME1 MTAP MTOR NDUFB3 NDUFS7 NME1-NME2 NOG NUP93 NUP98 PAFAH1B1 PCNA PDXK PGM2 PGM5 PIN1 PKM PLPP3 PLXNB2 PPP1R9A PPP1R9B PRDX2 PRKDC PRNP PSMD3 PTMA PYCR2 QDPR RPL21 RPL4 SCARB2 SERPINA3 SF1 SF3B4 SH3GLB1 SLC27A2 SNRNP70 SRC SRI SRRM2 SUPT4H1 SURF4 THBS1 TIMP3 TJP1 TLN1 TP53BP1 TPM1 TTC7A TWF1 UGDH ZMYND8

Column: mmc3.xlsx-RPE_biological_process-Unnamed_251
Genes (105): ADAM10 ADD1 ADK AGA ALCAM ALG12 ANK3 ANXA2 AP2B1 APP ARHGDIA ATP5PB BAG2 CAMK2B CAMK2D CAMSAP3 CEBPB CMPK1 CNP CNTN1 COL5A1 CPNE1 CPPED1 CPSF2 CPSF7 CRB2 CSPG4 CSTB CYRIB DAG1 DBN1 DSP EIF2B1 EMILIN1 ENTPD8 FARSA FLRT3 GJA1 GPX1 GSTM3 GULP1 HNRNPA0 IGF1R ILK IPO7 JUP KDSR L2HGDH LSM4 MAOB MOSPD2 MSN NDUFS6 NIPBL NME1-NME2 NONO NR2C2 NUMB NUP205 PAK2 PARP1 PDK1 PFKL PFKP PLAA PLXNB2 PLXNB3 PNPO POLR2E POLR2G PPM1B PPT1 PRNP PSIP1 PSMD3 PTK2B PTMA PTPN11 PYGM RBM10 RPL4 SERPINA3 SETD3 SIN3A SIRPA SLC27A2 SLC2A1 SMC3 SNRPD2 SOD3 SPTAN1 SRP14 SULF1 SV2A SYNGR1 TP53I3 TRAPPC1 UFL1 VCL VDAC1 VPS4A WDR5 WDR77 XRCC5 YWHAH

Column: mmc3.xlsx-RPE_biological_process-Unnamed_252
Genes (101): ABI2 AGL AK5 AKAP12 ALDH1A3 APPL1 ARF5 ARL3 ASPH ATP1A3 ATP1B2 ATP6AP1 ATP6AP2 ATP6V0A1 BCKDK CAB39 CD151 CD9 CEBPB COX7A2 CPSF7 CTBP2 DAG1 DCTN1 DDX5 DHCR24 DLG3 DNM1L DPM1 DYNLL1 EMILIN1 FLNA GBA2 GDI2 GJA1 GLDC GNAQ GOLGA2 HNRNPD HNRNPU HNRNPUL1 HSP90AA1 IL33 ILK IQGAP1 JUP KDM1A KHSRP LIMS1 LYZ MAPK1 MMP14 MYEF2 MYH10 NDRG1 NDUFB3 NDUFS1 NIPBL NIT2 NME1-NME2 NPC1 NUDT21 OXCT1 PAWR PCBP1 PCYOX1L PGM2 POLR2A PPP3CB PRNP PRPS1 PSMD3 PSPC1 PTGR1 PTN PTPN11 PTPRD PTPRF PTPRM RAB14 RAP2B RDH10 RHOB RPL37A RPLP2 SAE1 SCARB2 SHANK2 SLC27A2 SNRNP70 SPTAN1 STMN1 TAP1 TGFB2 TM9SF4 TOLLIP TRA2B TTC7B YWHAG ZDHHC5 ZMYND8

Column: mmc3.xlsx-RPE_biological_process-Unnamed_253
Genes (104): AGPAT2 AGRN AK5 ANP32A APP ARHGDIA ARPP19 ASPH ATP6V0A1 ATP6V1C2 ATP8A1 ATXN10 CAMSAP3 CASP14 CAT CCN2 CCT8 CD46 CNTN1 COL4A2 COLEC12 CPSF7 CST3 CTSV CYP1B1 CYRIB DDAH1 DPYSL2 EEF2 EPN1 ERO1A FLNA FSCN1 FUBP1 GJA1 GLUD1 GTF3C1 HDHD5 HIP1 HNRNPA2B1 HNRNPA3 HNRNPM HSP90AB1 IFI30 IL33 ITGB4 JUP KPNB1 MAD2L1 MAP4 MOSPD2 MRPS9 MTHFD1 NCSTN NIBAN2 NIT2 NOG NPC1 PADI2 PALS1 PARK7 PCNA PDHX PDLIM5 PDXK PFKL PKM PLAA PLXNB3 POLR2E POLR2G PPCS PPP1R10 PRKCD PSMC5 PSME1 PTK2B PTN PTPRA RAB10 RALB RANBP2 SDCBP SERPINA3 SERPINB9 SET SF3B3 SIN3A SIRPA SMPD4 SPTBN2 SRRT SSB TCIRG1 TFG TGFB2 TSFM TUBB TUBB4B UBE2N USP14 VAMP3 WDR33 XRCC5

Column: mmc3.xlsx-RPE_biological_process-Unnamed_254
Genes (106): ADNP AK1 ALDOA ANKFY1 ANXA1 ANXA3 AP2M1 APEH APP ARF5 ATP6V1A BCKDHA CA2 CAD CAVIN1 CCAR2 CCNA2 CD151 CD46 CDC73 CLTA CMPK1 CPPED1 CPSF1 CREB1 CTSZ CYC1 DAG1 DBNL DDAH1 DDX39B DLD DNM1L DSP DUT DYNLL1 EIF4A2 ENTPD8 EPB41L3 EPHB3 EPS15 F11R FAF2 FECH FSCN1 GFM1 GLDC GOT1 GSTM2 GTF3C1 GYG1 HARS2 HINT1 HLA-C HSD17B12 IGF2BP2 IL33 IMPDH2 IQGAP1 IQSEC1 ISYNA1 JAM2 KPNB1 KRT2 KRT80 LNPK MAP1B MAP2K4 MTOR MYLK NCSTN NIT2 NME1 NME1-NME2 PAFAH1B2 PAK2 PARK7 PDCD6IP PDGFRB PFKL PLD1 POGLUT3 POLR2A PPIH PPME1 PPP1CA PPT1 PRKCD RPL31 S100A11 SAE1 SCAF4 SERPINF1 SMPD4 SRC SRRT THBS1 THRAP3 THY1 TM9SF4 TMED1 TNFRSF14 UGGT1 VPS54 XRCC5 YWHAZ

Column: mmc3.xlsx-RPE_biological_process-Unnamed_255
Genes (107): AASDHPPT ACADS ACSF2 AKR1B1 ALDH1L1 ALDOA ANXA5 AP2A2 ARHGDIA ATP2B1 ATP6V1A ATP8A1 BAX BCKDHA C1orf35 CA2 CAPN1 CAVIN1 CCNA2 CD9 CDK5RAP3 COTL1 CRB2 CREB1 CSPG4 CSTF3 CTNNB1 DAB2IP DCTD DDX17 EGFR ERO1A FASN FDPS FOXK1 GAP43 GDPD5 GLDC GNAI1 GNAS GNL1 GPS1 GSTP1 HAAO HNRNPA2B1 HSP90AB1 IQGAP2 JUP KRT6A MACF1 MAPK3 MATN2 MVP NCAM2 NME1 NPM1 NRP2 NUMB NUP58 OSTF1 PACSIN1 PALLD PCYOX1 PDCD6IP PDXK PGK1 PGM2 PKM PLXNB3 PPM1A PREB PRKCD PRKDC PRPS1 PSMD5 PSME1 PTK2B PTPRK RAB10 RALB RAMAC RAVER1 RHBDD1 RPL27 RSU1 RTN4 SEMA3B SERPINA1 SERPINA3 SET SIRPA SNAP29 SNRPC SPR SRRT STIM1 STS SUCLG2 TCIRG1 THY1 TLN1 TMEM106B TOLLIP TPR TWF1 UCHL1 VAMP3
